Paper: PMC11858551
Source: Rummagene, which extracts columns of genes from supplementary tables. Genes are given as human symbols even where the study used another organism, and not in the table's order.

Column: microorganisms-13-00413.nxml-Table_1-CMI_DEG
Genes (8): CD274 CR1 BATF2 GBP1 SH3PXD2B CCR3 COLEC12 MARCO
